Paper: PMC9886283 (part 51 of 238)
Gene lists read by software from the paper's tables and supplementary files (Rummagene). Names were converted to human gene symbols, whatever the organism studied; row order is not kept.

Column: Table1.XLSX-target_module_up_symbol-Unnamed_226
Caption: Click here for additional data file
Genes (2381): AAAS AACS AAK1 AAR2 ABAT ABCA5 ABCB6 ABCB9 ABCC3 ABCD3 ABCF2 ABHD4 ABHD6 ABHD8 ABI1 ACAD10 ACADSB ACE ACHE ACKR3 ACLY ACO1 ACO2 ACOX3 ACP1 ACSBG1 ACSF2 ACTL6B ACTMAP ACTN3 ACTR10 ACTR8 ACVRL1 ACYP1 ADA ADA2 ADAM10 ADAM11 ADAM28 ADAMTS6 ADAP2 ADAT1 ADCK2 ADCY2 ADCY9 ADD3 ADGRA3 ADGRF5 ADGRG1 ADM ADO ADPRH ADSL ADSS2 AFF4 AFG3L2 AGL AGR2 AHCY AHNAK AIMP2 AIRIM AK2 AK5 AKAP17A AKAP8L AKAP9 AKR1C2 AKT1 ALDH18A1 ALDH1B1 ALDH5A1 ALDOC ALG3 ALG6 ALMS1 ALPK1 AMD1 AMDHD2 AMFR AMMECR1 AMOT AMPD2 ANAPC1 ANAPC5 ANG ANGEL1 ANGPT2 ANGPTL2 ANKH ANKLE2 ANKRD12 ANKRD26 ANKRD27 ANKRD28 ANKRD49 ANKZF1 ANO1 ANO10 ANO2 ANP32B ANXA11 ANXA7 ANXA9 AP1G1 AP3B2 AP3D1 AP3M2 AP4M1 AP4S1 AP5S1 APBB2 APBB3 APC API5 APLNR APLP1 APOBEC2 APOBR APOE APOL1 APOL6 APOOL AQP1 AQP3 AQR ARC AREG ARF1 ARF4 ARF6 ARFGAP1 ARFGEF1 ARFGEF2 ARFIP1 ARFIP2 ARHGAP1 ARHGAP10 ARHGAP12 ARHGAP19 ARHGAP35 ARHGEF15 ARHGEF17 ARHGEF4 ARHGEF40 ARHGEF5 ARID1A ARIH1 ARIH2 ARL1 ARL14 ARL3 ARL4C ARL6IP4 ARL6IP5 ARMCX4 ARPC1B ARPP19 ARSA ARSB ARSF ARVCF ASAP3 ASB1 ASF1B ASH1L ASIC2 ASPM ATF3 ATG2A ATG3 ATP13A2 ATP1A1 ATP1B1 ATP1B3 ATP2A2 ATP2B2 ATP5F1C ATP5MC1 ATP5ME ATP5MF ATP5MJ ATP5PF ATP5PO ATP6AP1 ATP6V0A2 ATP6V1A ATP6V1B2 ATP6V1C1 ATP6V1F ATP8A2 ATP8B2 ATP9A ATRNL1 AURKA AVL9 AVPR1A AXIN1 B3GALT2 B9D1 B9D2 BAAT BABAM2 BAD BAG6 BAHD1 BAIAP2 BAZ1A BBC3 BBOX1 BBX BCAS1 BCKDHB BCL2L11 BCL2L2 BCL3 BCLAF1 BDNF BECN1 BEST1 BEX4 BHLHE41 BIN2 BIN3 BLCAP BLTP1 BLTP2 BLZF1 BMP5 BMPR2 BNIP3 BNIP3L BRD3 BRD4 BRD7 BRD8 BRD9 BRIX1 BRPF1 BRSK2 BSN BTBD8 BTG1 BTG2 BUB1 BUB3 BUD23 BYSL BZW1 BZW2 C11orf21 C11orf58 C1QB C1QL1 C1orf159 C1orf35 C2 C2CD2 C2orf42 C5 C5orf15 C5orf22 C9orf78 CA11 CA4 CA9 CAB39L CABP1 CACFD1 CACNA1G CACNA1H CACNG2 CACYBP CADM3 CALCOCO1 CALCRL CALM3 CAMK1D CAMK1G CAMTA2 CAP1 CAPN11 CAPZA2 CAPZB CARS1 CASD1 CASP10 CASP2 CASP4 CASP9 CASQ1 CAT CBFA2T3 CBLB CBLC CBR1 CBR3 CBR4 CCDC106 CCDC170 CCDC177 CCDC28A CCDC59 CCDC81 CCDC86 CCDC88C CCDC92 CCDC93 CCL13 CCL16 CCL19 CCL2 CCL5 CCL8 CCNA1 CCNA2 CCNB2 CCNC CCND1 CCND3 CCNF CCNG1 CCNG2 CCNJL CCNL1 CCP110 CCPG1 CCR4 CCR7 CCRL2 CCT3 CD1D CD200 CD22 CD28 CD37 CD52 CD55 CD58 CD68 CDADC1 CDC123 CDC20 CDC25A CDC25C CDCA4 CDCA8 CDH2 CDH20 CDH22 CDH9 CDIP1 CDK1 CDK14 CDK17 CDK19 CDK2 CDK4 CDK6 CDK7 CDK9 CDKL3 CDKN1A CDKN2AIP CDKN3 CDS1 CEACAM6 CEBPD CEBPG CELF2 CENPB CENPF CENPI CENPN CEP170B CEP192 CEP68 CEP70 CEP97 CERK CERS2 CES1 CFAP69 CFB CFDP1 CGRRF1 CHAF1A CHD5 CHEK2 CHI3L2 CHKB CHL1 CHMP1B CHMP2A CHMP7 CHN1 CHORDC1 CHP1 CHPT1 CHRNA10 CHST1 CHST11 CIAO3 CIDEC CIRBP CITED1 CKAP2 CLCN2 CLCN6 CLCN7 CLEC10A CLEC16A CLIC4 CLN3 CLNS1A CLP1 CLPP CLPX CLTB CLUH CMAS CNIH4 CNKSR1 CNN2 CNNM2 CNOT2 CNOT3 CNOT4 CNOT8 CNOT9 CNP CNPY3 COA1 COA4 COG4 COIL COL15A1 COL4A2 COL4A5 COL7A1 COL8A2 COL9A1 COL9A2 COL9A3 COMMD10 COMMD4 COMMD8 COMP COPA COPS2 COPS6 COQ2 COQ3 COQ6 COQ8A COQ9 CORO1A CORO1C CORO2A COX15 COX7A2L CPA3 CPA4 CPD CPEB3 CPLANE1 CPM CPVL CR2 CRB1 CRELD2 CRHR1 CRIP1 CRIPT CRTAM CRTAP CRY2 CSDC2 CSE1L CSF3 CSGALNACT1 CSK CSNK1G1 CSNK1G3 CSNK2A2 CSRNP2 CSTF2T CTNNA2 CTNNAL1 CTNS CTPS1 CTSD CTSO CTSS CUEDC2 CUL2 CUX2 CXCL6 CXCR4 CYB5R2 CYFIP2 CYP19A1 CYP1B1 CYRIA CYTH1 CYTH3 CYTH4 DAGLA DAP3 DARS2 DBF4B DCAF17 DCK DCLK2 DCP1A DCP2 DCTD DCTN3 DCUN1D2 DCUN1D4 DCXR DDIT3 DDR1 DDT DDX18 DDX31 DDX46 DDX54 DEDD DEK DENND5B DENND6B DENR DERL1 DESI1 DESI2 DGCR2 DGKG DGKQ DHDDS DHX15 DHX32 DHX58 DIP2C DIPK2B DIRAS2 DIS3 DKK3 DLG2 DLG3 DLGAP4 DMAC2L DNA2 DNAAF5 DNAI7 DNAJA1 DNAJC10 DNAJC11 DNAJC2 DNAJC28 DNAJC3 DNAJC9 DNAL4 DNM1 DNM3 DNMT1 DOC2A DOCK5 DOLK DPF1 DPH2 DPP8 DPY19L1 DRAM1 DRAP1 DRC11 DRC3 DRG1 DSC2 DSCC1 DSTYK DTYMK DUSP5 DUT DYNC2I1 DYNLL1 DYRK1B DYRK2 DYRK3 DZANK1 E2F4 ECD ECI1 ECI2 ECM2 ECPAS ECT2 EDEM1 EEA1 EEF1A1 EEIG1 EFCAB11 EFCAB14 EFHD1 EFNB3 EGF EGFL6 EGFR EGLN3 EGR1 EHD1 EIF2AK3 EIF2B1 EIF2B4 EIF2S3 EIF3F EIF3M EIF4A1 EIF4B EIF4EBP1 EIF4G2 ELAVL4 ELK1 ELMO1 ELP4 EMC3 EMCN EMD EML3 EMSY EMX2 ENO2 ENOPH1 ENTPD1 ENTPD7 ENTREP1 ENTREP3 EP400 EPAS1 EPHA5 EPHB2 EPHX1 EPHX2 EPM2A EPS15L1 ERAP2 ERBB4 ERF ERG28 ERH ERICH1 ERN1 ERP29 ESM1 ETAA1 ETF1 ETNK1 ETV1 ETV6 EVL EVPL EXO1 EXOC2 EXOC5 EXOSC5 EXOSC9 EXTL3 EZH1 EZH2 FAAP100 FADS1 FAIM FAM111A FAM114A1 FAM120A FAM124B FAM149B1 FAM193A FAM20B FAM222B FAM50B FAM53C FAN1 FANCE FANCG FAS FASTKD5 FBXL15 FBXO28 FBXO41 FBXO7 FBXW4 FBXW7 FCMR FDX1 FDXR FEN1 FEZ2 FGD6 FGF5 FGF7 FGFR2 FGFR3 FGFR4 FHL5 FHOD3 FICD FIG4 FILIP1L FKBP14 FKBP3 FLCN FLT1 FNBP4 FNDC3A FOSB FOSL1 FOXA2 FOXC2 FOXD2 FOXF2 FOXG1 FOXJ3 FOXO1 FPGT FRG1 FRMPD4 FRS2 FRY FSD1 FSTL3 FXR2 FXYD7 FYN FZD5 FZD7 GAB1 GABARAPL2 GABPA GABRA4 GABRB1 GABRG3 GAD2 GADD45A GADD45GIP1 GAGE1 GAL3ST4 GALE GALK2 GALNT1 GALT GANAB GAR1 GARRE1 GATA6 GATD3 GCC1 GCC2 GCHFR GCK GCKR GCLM GCNT1 GDAP1 GDAP1L1 GDAP2 GDPD3 GEMIN2 GEMIN4 GEMIN6 GFPT1 GFUS GGCT GGT1 GID8 GINS1 GINS2 GIPC1 GJA4 GJB3 GJC2 GLB1 GLI2 GLRX GLRX2 GLRX3 GLT8D2 GLUD2 GLUL GMCL1 GMFB GNA11 GNA15 GNAI1 GNAI2 GNB2 GNB5 GNE GNG5 GNL3 GNL3L GNS GOLGA1 GOLGA3 GOLGA4 GOLGA5 GOLGA8A GOLGB1 GOLPH3 GORASP2 GOSR2 GP5 GPATCH8 GPC3 GPD1 GPD1L GPD2 GPER1 GPI GPN3 GPNMB GPR137 GPR37 GPR37L1 GPR63 GPR87 GPRASP3 GPX7 GRAMD2B GRB10 GRIK1 GRIN1 GRIN2C GRK3 GRK5 GRN GRSF1 GSAP GSDME GSS GSTZ1 GTF2H5 GTF3A GYS1 H1-3 H2AC25 H2AC8 H2BC11 H2BC12 H2BC5 H2BC9 H3-3B HABP4 HADHB HAND2 HARS2 HAT1 HAUS3 HAUS4 HAUS5 HBP1 HBS1L HDAC1 HDAC2 HDAC5 HDAC6 HEATR3 HECTD3 HECTD4 HERC2 HERC4 HEXA HIC1 HIF3A HINFP HLA-DRB1 HMGA1 HMGB3 HMGCR HMGXB3 HMOX1 HNRNPA1 HNRNPA2B1 HNRNPAB HNRNPD HNRNPF HNRNPK HNRNPL HNRNPR HNRNPU HNRNPUL1 HOMER2 HOXA3 HOXA6 HOXC6 HOXD11 HPCA HPCAL4 HPF1 HPGD HPS1 HPSE2 HRH3 HRK HS2ST1 HS3ST3A1 HSD17B10 HSD17B12 HSPA12A HSPA1A HSPA8 HSPD1 HSPE1 HSPG2 HTATSF1 HTR2A HTR2B HTRA1 HYOU1 IARS1 IARS2 ICAM1 ICMT ICOSLG ID2 IER5 IFI27 IFI35 IFIH1 IFIT2 IFIT3 IFNAR1 IFNGR2 IFT70A IFT88 IGF1R IGF2BP2 IGHMBP2 IGSF9B IKBKB IKBKE IKZF3 IKZF5 IL13RA1 IL1B IL22RA1 IL36R IL3RA IL4R IMP4 IMPDH2 ING4 INHBA INPP1 INPP4B INPP5J INSIG1 INTS11 INTS13 INTS6 INTS9 IPO5 IQCB1 IQCE IQCK IQGAP2 IQSEC2 IRAK1 IRAK4 IRF1 IRF2 IRF4 IRF6 IRX5 ISYNA1 ITCH ITGA1 ITGA4 ITGAL ITGAM ITGB1BP1 ITGB1BP2 ITGB3BP ITGB4 ITGB5 ITGB7 ITGBL1 ITIH3 ITPKA ITSN2 IVNS1ABP JADE2 JCAD JHY JMJD1C JMJD4 JMJD6 JPT1 JRKL JUN KANSL1L KAT8 KCNAB1 KCNC4 KCND1 KCNE4 KCNH6 KCNIP2 KCNJ15 KCNJ2 KCNJ8 KCNK1 KCNK12 KCNK15 KCNK7 KCNMB1 KCNMB4 KCNN3 KCNV1 KCTD12 KCTD15 KCTD17 KCTD2 KCTD3 KCTD5 KCTD9 KDM3A KDM5A KDM5B KDM8 KHDC4 KHDRBS2 KHK KIAA0232 KIAA0319 KIAA0319L KIAA0753 KIDINS220 KIF14 KIF20A KIF2C KIRREL1 KIT KLC1 KLC2 KLF12 KLF13 KLF3 KLHDC2 KLHDC3 KLHDC4 KLHL20 KLHL21 KLHL24 KLHL25 KLHL26 KLHL3 KLHL9 KLRG1 KMO KNL1 KNOP1 KPNA5 KRIT1 KRR1 KRT37 KYNU LAGE3 LAMA4 LAMB4 LAMC1 LAMC2 LAMP5 LAP3 LBR LDAF1 LDLRAD4 LEPR LETM1 LETMD1 LGALS8 LGALS9 LGMN LIAS LILRA3 LILRB1 LIMD2 LIMK2 LIN37 LIN7B LINS1 LITAF LLGL1 LMNB2 LMTK1 LONP1 LONRF3 LPAR3 LPAR6 LPGAT1 LPIN2 LRBA LRFN3 LRIG2 LRP1 LRPAP1 LRPPRC LRRC15 LRRC32 LRRC8B LRRC8E LRRK1 LRRN2 LRRTM4 LSM1 LSM14A LSM2 LSM3 LSM4 LSM6 LSM7 LSS LTA4H LTB4R LTF LXN LY6G6C LYN LYPLA1 LYRM1 LYVE1 MACO1 MAD1L1 MAD2L1 MAD2L1BP MAF MAGEH1 MAGEL2 MAK16 MAL MALT1 MAMLD1 MAN1A2 MAN2C1 MAP1A MAP1LC3B MAP2 MAP2K2 MAP2K5 MAP2K7 MAP3K13 MAP3K4 MAP4 MAP4K4 MAPK14 MAPK8IP2 MARK1 MAST2 MAU2 MBD2 MBIP MBNL1 MBNL2 MBOAT7 MCF2 MCM7 MCOLN1 MCUR1 MDN1 ME1 ME2 MEAK7 MED1 MED12 MED17 MED25 MED9 MEF2C MELK METRN METTL9 MFAP5 MFGE8 MGAT3 MGST2 MICAL2 MICALL1 MID1IP1 MIEF1 MIIP MILR1 MINDY1 MINDY2 MINPP1 MIS18BP1 MKRN2 MLF2 MLLT11 MMP12 MMP9 MOAP1 MOB3B MOCS1 MOCS2 MOGS MOK MORC3 MORF4L1 MOSPD1 MOSPD3 MPHOSPH6 MPHOSPH9 MPRIP MRAS MRM1 MROH7 MRPL23 MRPL3 MRPL35 MRPL40 MRPL42 MRPL58 MRPS11 MRPS30 MRPS33 MRPS7 MS4A2 MSH6 MSR1 MSRA MSX1 MTCH1 MTERF4 MTG1 MTHFSD MTMR1 MTMR14 MTMR3 MVD MVK MXRA5 MYBBP1A MYBL1 MYBL2 MYC MYCBP2 MYCT1 MYD88 MYL4 MYL6B MYL9 MYLK MYO10 MYO15B MYO6 MYO7A MYO9B MYOM1 MZB1 N4BP2L1 NAA16 NAB2 NABP2 NACAD NAGK NALF2 NAMPT NAP1L1 NAPA NARF NAT10 NAV2 NAXD NBL1 NBR1 NCAPG2 NCAPH NCDN NCK2 NCKIPSD NCOA4 NCSTN NDEL1 NDFIP1 NDRG1 NDRG2 NDRG4 NDUFB1 NDUFB11 NDUFB4 NDUFC1 NECAB2 NEDD9 NEIL1 NEK2 NEK7 NELFA NEO1 NEU3 NEUROD2 NF1 NFASC NFATC3 NFATC4 NFIX NFKB2 NFKBIA NFKBIB NFKBIE NHEJ1 NHLH1 NIF3L1 NINJ2 NINL NIPA2 NIPSNAP1 NISCH NKRF NLGN3 NME3 NME4 NME6 NMI NMRK1 NMU NOC2L NOC4L NONO NOP16 NOSIP NOTCH1 NOTCH2 NOTCH4 NPC2 NPDC1 NPM1 NPRL2 NPTX1 NQO1 NR1D2 NR1H2 NR3C1 NR4A1 NR6A1 NRCAM NRDC NRG1 NRIP3 NRXN2 NSA2 NSD2 NSD3 NSF NSUN3 NSUN6 NT5DC3 NT5E NTF3 NTHL1 NUAK1 NUBP2 NUDT9 NUFIP1 NUP210 NUP37 NUP50 NUP85 NUP98 NVL NYNRIN OARD1 OAZ2 OGFOD3 OGT OLR1 OMD OPTN OR12D2 OR12D3 ORAI3 ORC1 ORC2 ORC6 OSBP OSTM1 OVOL1 OXTR P2RX1 P4HA2 P4HB PA2G4 PAFAH1B1 PAFAH1B3 PAFAH2 PAICS PAK5 PALLD PALM PALS1 PAM16 PAMR1 PAN2 PANK3 PAPOLG PARD6A PARP11 PARP2 PARP3 PARPBP PATZ1 PAX3 PBX3 PCCB PCDH1 PCK2 PCMT1 PCMTD2 PCNT PCNX1 PCYT2 PDCD10 PDCD5 PDE1C PDE2A PDE3A PDE8A PDGFA PDGFRB PDIA2 PDIA5 PDK1 PDLIM2 PDLIM7 PDP1 PDPN PDSS1 PDXDC1 PDZD7 PEA15 PEBP1 PELI1 PEX10 PEX11A PFAS PFDN1 PFKFB2 PFKL PFKP PFN2 PGLYRP4 PGPEP1 PGRMC1 PGS1 PHGDH PHKG2 PHLDA2 PI4K2A PIGQ PIGT PIK3C2G PIK3CA PIK3R3 PIP4K2C PIP5K1C PIR PITRM1 PKM PLA2G15 PLAA PLAC8 PLCB3 PLCB4 PLCH2 PLD1 PLEKHA2 PLEKHB2 PLEKHM2 PLEKHO2 PLK1 PLK3 PLK4 PLPBP PLS1 PLXNA2 PLXNB1 PLXNB3 PMAIP1 PMF1 PMPCA PMPCB PNISR PNMA1 PNMA8A PNPLA6 POLA1 POLA2 POLD2 POLD3 POLDIP2 POLDIP3 POLE2 POLR1C POLR2C POLR2G POLR2I POLR3C POLR3E POMGNT1 POMP POMT1 POP4 POP5 POR POSTN POU2AF1 POU3F3 POU6F1 PPA1 PPA2 PPAT PPBP PPCDC PPFIA2 PPFIA4 PPFIBP1 PPIP5K1 PPOX PPP1R13B PPP1R16B PPP1R3C PPP1R8 PPP2R2B PPP2R3C PRCP PRDM2 PRDX1 PRDX2 PRELP PRICKLE3 PRKAG2 PRKAR2B PRKCD PRKCQ PRKCSH PRKD2 PRKN PRLR PRNP PRODH2 PROS1 PROZ PRPF18 PRR14 PRR15L PRRG2 PRSS16 PRSS23 PRUNE1 PSAT1 PSMA4 PSMA5 PSMB1 PSMB2 PSMB4 PSMB7 PSMB8 PSMC1 PSMC2 PSMD3 PSMD5 PSMD8 PSME1 PSME3 PSMF1 PSMG1 PSPH PTCD3 PTER PTGDS PTGER4 PTGES PTGS2 PTK2 PTK2B PTMA PTP4A2 PTPN1 PTPN12 PTPN6 PTPRF PTPRN PTPRR PTPRT PTS PUM2 PUM3 PXMP2 PXN PYCR1 PYGL QKI R3HCC1 R3HCC1L R3HDM1 RAB11A RAB11FIP2 RAB1B RAB22A RAB27A RAB27B RAB31 RAB32 RAB3A RAB40C RAB4A RAB5A RAB5IF RAB7A RAB9A RABIF RACGAP1 RAD1 RAD23B RAD51AP1 RAD54L RALGAPA1 RALGAPB RALYL RANBP2 RAP1GAP RAPGEF2 RARG RASA1 RASA2 RASAL1 RASAL2 RASSF1 RBFOX2 RBKS RBM12B RBM14 RBM19 RBM25 RBM4 RBM41 RBM48 RBM5 RBM6 RBMX2 RBP4 RCBTB2 RCC1L RCHY1 RCN1 RCN2 RDH5 REEP4 RELB RELN REPIN1 RETREG2 RFK RFNG RFPL2 RFX5 RGL2 RGP1 RGS10 RGS13 RGS14 RGS19 RHBG RHEB RHOBTB2 RHOD RHOF RHOT1 RIC3 RIGI RIN2 RING1 RIPK1 RIPK4 RIPOR2 RLIG1 RMC1 RMDN1 RNASET2 RND1 RNF10 RNF103 RNF122 RNF208 RNF44 RNF6 RNMT ROCK1 RPA1 RPGR RPGRIP1L RPL13A RPL19 RPL22 RPL23A RPL27 RPL31 RPL32 RPL36 RPL36AL RPL37 RPL39L RPL4 RPN2 RPP30 RPP38 RPP40 RPS13 RPS15A RPS19 RPS23 RPS27 RPS27L RPS3A RPS4X RPS6KA1 RPS6KA2 RPS6KA6 RPSA RPUSD2 RRAGA RRM1 RRP12 RRP15 RSBN1 RSF1 RSU1 RTCA RUNX1 RUNX1T1 RUSF1 RUVBL2 RWDD2B RXYLT1 S100A11 S100A12 S100A13 S100A2 S100A5 S100A8 S1PR5 SAC3D1 SACM1L SACS SAMD4B SAP18 SARAF SAT1 SATB1 SAXO6 SBNO2 SCAND1 SCAPER SCARB1 SCARF1 SCCPDH SCML2 SCN3B SCN4A SCN8A SCRN3 SDF4 SDHB SDHD SEC14L2 SEC14L5 SEC23B SEC23IP SEC61G SECISBP2L SEH1L SELE SELL SEMA3B SEMA4C SEMA4G SEMA5A SEMA6B SENP3 SEPHS1 SERBP1 SERF2 SERINC1 SERINC3 SERINC5 SERP1 SERPINB1 SERPINB5 SERPINH1 SERTAD3 SETD3 SETD4 SETD5 SETMAR SEZ6L SF3B3 SF3B5 SFMBT1 SFPQ SFRP5 SFXN1 SFXN3 SGCB SH2B3 SH2D2A SH2D3A SH2D4A SH3BP2 SH3GL1 SH3GLB1 SHANK2 SHC1 SHLD2 SHMT2 SHOC2 SHQ1 SHROOM2 SIAH2 SIDT1 SIGIRR SIGLEC8 SIL1 SIRT4 SIVA1 SKIC2 SLAMF8 SLC11A2 SLC14A1 SLC15A3 SLC16A3 SLC16A4 SLC16A6 SLC19A2 SLC1A2 SLC1A4 SLC20A1 SLC20A2 SLC24A3 SLC25A15 SLC25A20 SLC25A23 SLC25A3 SLC25A32 SLC25A44 SLC26A2 SLC26A4 SLC27A2 SLC27A5 SLC28A3 SLC29A3 SLC2A11 SLC30A1 SLC35A1 SLC35A5 SLC35B1 SLC35D2 SLC35E2B SLC35F2 SLC37A4 SLC38A7 SLC39A14 SLC3A2 SLC41A3 SLC46A3 SLC49A3 SLC4A1AP SLC4A3 SLC52A2 SLC67A2 SLC6A16 SLC6A8 SLC6A9 SLC7A1 SLC7A11 SLC8A2 SLC9A2 SLCO2A1 SLCO3A1 SLIRP SLITRK2 SLK SMAD3 SMARCC1 SMARCC2 SMARCD2 SMC4 SMG8 SMIM8 SMPD2 SMPD3 SMURF2 SNAP25 SNAPC4 SNCAIP SNRNP25 SNRNP40 SNRPD2 SNRPE SNRPF SNRPG SNTB2 SNX10 SNX11 SNX13 SNX27 SNX3 SNX6 SOBP SOCS2 SOCS5 SOD2 SORBS3 SORL1 SOS1 SOX13 SOX17 SOX3 SOX4 SP1 SPAG9 SPATA2 SPATA2L SPATA7 SPATS2L SPDL1 SPG21 SPINT2 SPN SPOCK2 SPOP SPP1 SPR SPRING1 SPRY1 SPTBN1 SPTBN4 SPTLC2 SPX SQOR SQSTM1 SREK1IP1 SRGAP3 SRM SRP72 SRPRB SRRT SRSF1 SRSF3 SRSF5 SRSF6 SRSF7 SSBP2 SSBP3 SSH1 SSH3 SSR2 SSR4 ST3GAL1 ST6GALNAC2 ST7 STAM STAP2 STARD5 STAT2 STEAP1 STIM1 STIMATE STIP1 STK10 STK16 STK17B STK24 STK38L STK4 STMN2 STOM STON1 STRN3 STT3A STX1A STX3 STX4 STXBP1 STXBP2 STYXL1 SUCLG1 SULT1A2 SUMO3 SUPT16H SUPT3H SUSD4 SUV39H1 SUZ12 SV2A SV2B SYK SYN1 SYNCRIP SYNDIG1 TAB2 TACC3 TADA3 TAF10 TAF12 TAF1A TAF1C TAF6 TAF6L TANC2 TAOK2 TAPBPL TAS2R16 TATDN2 TBC1D22A TBC1D31 TBC1D8B TBL2 TBP TBR1 TBX1 TBX5 TBXA2R TCEA1 TCEA2 TCEAL2 TCEAL4 TCERG1 TCF21 TCF7 TCF7L2 TCN1 TCP1 TCP11L1 TCTN1 TDP1 TDRKH TEAD3 TECPR2 TEF TEFM TEK TENT5C TEP1 TERF2IP TERT TESK1 TEX14 TEX264 TF TFAP2A TFAP4 TFCP2L1 TFEB TFEC TFPI TGFB3 TGFBR2 TGFBR3 THADA THAP7 THBS2 THBS3 THEMIS2 THUMPD2 TIMM13 TIMM22 TIMM23 TIMM8B TIMP2 TIPARP TIPIN TJP1 TK2 TLL2 TLR3 TLR7 TM2D1 TM7SF2 TM9SF3 TMC5 TMC6 TMCC1 TMCO1 TMCO6 TMED1 TMED5 TMEFF1 TMEM106C TMEM109 TMEM140 TMEM14B TMEM184B TMEM185B TMEM214 TMEM242 TMEM254 TMEM33 TMEM40 TMEM41B TMEM43 TMEM45A TMEM59L TMEM70 TMEM74B TMEM87A TMEM97 TMLHE TMPO TMX2 TMX4 TNC TNFAIP1 TNFAIP3 TNFAIP6 TNFRSF21 TNFSF13 TNFSF15 TNIP2 TNN TNNI3 TNS1 TOLLIP TOMM34 TOP2B TOP6BL TOX TP53 TP73 TPD52L1 TPP1 TPPP TPRA1 TPRKB TPST1 TPX2 TRAPPC10 TRAPPC6A TREX2 TRIAP1 TRIM2 TRIM32 TRIM33 TRIM45 TRIM62 TRIM9 TRIP11 TRIP12 TRMU TRO TRPC6 TSC22D2 TSC22D4 TSG101 TSKS TSKU TSLIG3A TSNAXIP1 TSPAN1 TSPAN14 TSPAN3 TSPAN4 TSPAN6 TSPAN8 TSPYL1 TSR1 TTBK2 TTC1 TTC22 TTF2 TTLL1 TTLL12 TTLL7 TUBA8 TUBB TUBG1 TUBGCP2 TUG1 TUSC2 TUSC3 TUT7 TXN2 TXNDC9 TXNL4A TXNRD1 TXNRD2 TXNRD3 UAP1 UBA3 UBA7 UBAC1 UBAP1 UBE2C UBE2J1 UBE2Q1 UBE2S UBE2Z UBE3B UBFD1 UBL4A UBP1 UBQLN2 UBR5 UBR7 UCHL5 UFM1 UGP2 UGT8 ULBP2 ULK1 UNC119B UNKL UPF3B UPP1 UQCC1 UQCR10 USF2 USP1 USP10 USP14 USP19 USP25 USP27X USP33 USP34 USP6NL USP7 USPL1 UST UTP25 UVRAG VAMP1 VAPB VAV2 VBP1 VDAC2 VEGFC VEZF1 VIPAS39 VPS11 VPS16 VPS28 VPS52 VRK1 VSNL1 VTN VWA8 VWF WAPL WASHC3 WASHC4 WDR12 WDR13 WDR19 WDR25 WDR3 WDR37 WDR4 WDR43 WDR45 WDR47 WDR6 WDR62 WDR7 WDR77 WDR91 WFS1 WIF1 WIZ WLS WSB2 WWP2 XCL1 XDH XPNPEP1 XPO1 XPOT XRCC5 XYLT2 YARS1 YIF1A YIPF3 YLPM1 YME1L1 YPEL1 YPEL5 YWHAE YWHAZ ZAP70 ZBED2 ZBTB11 ZBTB16 ZBTB17 ZBTB22 ZBTB38 ZBTB43 ZBTB44 ZBTB48 ZBTB7A ZC3H11A ZC3H13 ZC3H7B ZCCHC10 ZCCHC24 ZCCHC4 ZCCHC8 ZDHHC6 ZEB1 ZER1 ZFC3H1 ZFHX2 ZFHX4 ZFP69B ZFR ZFR2 ZHX2 ZKSCAN3 ZKSCAN4 ZKSCAN7 ZMAT5 ZMYM1 ZNF10 ZNF117 ZNF12 ZNF143 ZNF146 ZNF154 ZNF197 ZNF202 ZNF215 ZNF217 ZNF222 ZNF225 ZNF232 ZNF234 ZNF235 ZNF236 ZNF239 ZNF250 ZNF264 ZNF267 ZNF273 ZNF276 ZNF318 ZNF331 ZNF334 ZNF33B ZNF34 ZNF343 ZNF35 ZNF394 ZNF419 ZNF430 ZNF440 ZNF442 ZNF460 ZNF473 ZNF500 ZNF529 ZNF550 ZNF551 ZNF589 ZNF606 ZNF609 ZNF638 ZNF646 ZNF654 ZNF668 ZNF696 ZNF7 ZNF770 ZNF839 ZNHIT3
